Paper: PMC13602587
Source: Rummagene, which extracts columns of genes from supplementary tables. Genes are given as human symbols even where the study used another organism, and not in the table's order.

Column: 12875_2026_3566_MOESM1_ESM.docx-3-SECTION_C_RISK_OF_SOCIAL_ISOLATION_Lubben_Social_Network_Short_Scale_6
Genes (5): C5 C3 C6 C4A C2

Column: 12875_2026_3566_MOESM1_ESM.docx-9-SECTION_K_SIMPLE_SEGMENTATION_TOOL_COMMUNITY_VERSION
Genes (19): KRT7 KRT24 KRT14 KRT26 KRT17 KRT27 KRT10 KRT20 KRT15 KRT3 KRT25 KRT5 KRT9 KRT19 KRT23 KRT16 KRT1 KRT4 KRT18
